Paper: PMC6399530
Source: Rummagene, which extracts columns of genes from supplementary tables. Genes are given as human symbols even where the study used another organism, and not in the table's order.

Column: SCI2019-5901479.nxml--Analytes
Genes (14): CCL2 CCL27 CCL5 CXCL1 CXCL9 HGF IL18 IL3 IL6 KITLG LIF MIF TNFSF10 VEGFA
